Paper: PMC3091667
Gene lists read by software from the paper's tables and supplementary files (Rummagene). Names were converted to human gene symbols, whatever the organism studied; row order is not kept.

Column: 1471-2164-11-471.nxml--Genes
Caption: validation by real-time PCR. Three time points including normal tissue, 12 h, and day **10**  Primer sets for real time RT-PCRCOLIa2COLIIIa1CXCL2CCL2CCL27CSF1IL-1βIL-6TNF-αGAPDH
Genes (6): CSF1 GAPDH IL6 CXCL2 CCL27 CCL2
